Paper: PMC9405611
Gene lists read by software from the paper's tables and supplementary files (Rummagene). Names were converted to human gene symbols, whatever the organism studied; row order is not kept.

Column: biomolecules-12-01072.nxml--Targets
Caption: targets and biological mechanisms of the anti-inflammatory miRNAs for treating psoriasis are summarized in **Table 1**  The targets and biological mechanisms of anti-inflammatory miRNAs for treating psoriasisFZD5 and FZD8CAMK4CARD10, FERMT1, IRAK1 and TRAF6CD276ERBB4KynureninaseFOXM1DYRK1AIL-17ALCN2TLR4
Genes (8): CAMK4, CD276, DYRK1A, ERBB4, FOXM1, IL17A, LCN2, TLR4
